Paper: PMC6428986
Gene lists read by software from the paper's tables and supplementary files (Rummagene). Names were converted to human gene symbols, whatever the organism studied; row order is not kept.

Column: ijmsv16p0366.nxml--Gene_symbol
Caption: protein-associated network was analyzed via STRING database. In Figure 6A, the SLC27A6-associated proteins including ACSL**1**  Full name of SLC27A6-associated proteinsACSL1AWAT1CD36DGAT2FASNFABP3INSLSSZDHHC3ZDHHC7
Genes (10): DGAT2, AWAT1, FASN, LSS, CD36, INS, ZDHHC7, FABP3, ZDHHC3, ACSL1
